Paper: PMC11389618
Source: Rummagene, which extracts columns of genes from supplementary tables. Genes are given as human symbols even where the study used another organism, and not in the table's order.

Column: Table_4.XLSX-VA_vs_AA-KO_Name
Genes (46): ABTB2, ARNT, ATOH8, CREB3, DNAJC1, EGR3, ELK3, FLI1, FOXO4, GATA1, GATA3, HES1, HES4, HOXA7, HSF1, JDP2, JUN, KLF15, KLF5, KLHL18, LHX1, LIN28A, MAFB, MBD2, NDUFB6, NFAT5, NFYC, NKX2-2, NKX6-1, OPN1SW, OTX2, PAX2, PAX6, PITX2, SIX4, SOX17, SP9, TBX1, TBX2, TBX20, TBX6, TCF7, TCF7L2, TFCP2, TTK, ZFHX3
